Paper: PMC11756470
Gene lists read by software from the paper's tables and supplementary files (Rummagene). Names were converted to human gene symbols, whatever the organism studied; row order is not kept.

Column: 44164_2024_Article_79.nxml-Table_1-mRNA_target; 44164_2024_Article_79.nxml-Table_2-mRNA_target
Genes (21): MUC1, FCGR2A, CDH1, LUM, FCGR3A, COL3A1, SCGB1A1, MUC4, GAPDH, MUC5AC, PDPN, FCGRT, OCLN, FCGR2B, MUC5B, TUBB4B, KRT5, FCGR1A, CETN2, FOXJ1, SCGB3A2
